Paper: PMC12010387
Source: Rummagene, which extracts columns of genes from supplementary tables. Genes are given as human symbols even where the study used another organism, and not in the table's order.

Column: mmc2.xlsx-Table_S5-Unnamed_1
Genes (1748): ZC3H13, ZFAND2A, GCN1, CD84, PAK2, TRAPPC10, GSDMB, CEP295, RILPL2, ZDHHC18, XIAP, GATM, CYTH1, NPIPB4, AMZ1, GALM, H6PD, SPI1, PARP8, BDP1, DUT, HMOX1, MED10, IRF2BP1, PLK3, NCK1, RNF19A, MYOM2, TMEM238, TCF3, USP51, KIF20A, FURIN, GBP1, PAF1, PSMD1, KLHL25, GLI4, H2BC11, STAT6, PRNP, BTBD7, NUDC, HAUS3, PNKP, ASF1B, MAP2K7, IFFO1, ZNF26, ZNF622, EPSTI1, SNF8, ANXA5, GTPBP6, PARK7, PMAIP1, SELENOK, PMEPA1, LDOC1, GPM6B, LYSMD2, COXFA4L2, SNX11, JOSD2, ELL3, RAB11FIP1, CHD2, NSD3, MLLT6, MRPL50, PLA2G2C, RND1, TIMP1, SLC39A14, CBX6, TYK2, C1QBP, ETNK1, PXYLP1, LRRC59, MME, SRSF10, SNX2, ETV1, ULBP2, OPTN, RGPD2, PRRC2C, SEC14L2, NFAT5, DDX21, SYAP1, PELP1, DTNB, IL21, SNAPC1, MAP1LC3A, SLC25A46, H2BC21, TGFB1, DOLK, LMNB1, INTS7, SERPINB9, RSBN1L, HPSE, WARS1, SRM, TMT1A, ARID4B, SDF4, RAP1A, NEU1, NEK9, HDAC5, CD6, NAMPT, CASP4, TPR, ETV7, KLRC1, RP9, HBEGF, IL2RA, HSPA8, ATP6V0D1, RPS6KA5, CHAF1A, SERPINI1, RALA, ZBTB38, RSRC2, HIPK2, XAB2, SUPT6H, SRSF7, PLAT, SYNE2, SPAG9, ILKAP, OXNAD1, ZNF292, GOLGB1, MATK, RAP1B, DTHD1, PSMC3, CLTA, HSPH1, GIMAP7, TMEM121, ARL5B, INPP5F, NREP, TSPAN18, PRR14L, RNF169, FOXP1, TOP1, H2AC6, PSME2, ADRB2, TMC6, PMM2, ZNF282, UBE2QL1, H1-0, UBE2B, ISCA1, ZNF830, MORC3, DHX8, PPP1R3D, SEPTIN9, PBX4, MLEC, ZNF331, GPATCH8, CNOT4, TSR1, BLOC1S2, IL32, ABI1, BTK, BMAL1, PAPOLA, GPAT3, CDCA7L, PARP1, ANKRD28, FBXO33, NAP1L4, DCP2, C9orf72, MPHOSPH10, EIF2S2, RAB8B, FNIP2, NFIL3, ADSS2, FMNL3, CD55, BBC3, MOB4, RRP7A, PKNOX1, C2CD2L, NFE2L2, ITSN1, NAPG, SORD, XBP1, KRABD5, TRPS1, KIN, LRRC32, ATN1, CDC42SE2, BRMS1L, BOD1L1, HECTD1, MOB3A, WDR83OS, ZNF875, RABEP1, TWIST1, PASK, HBA1, PRKX, SIK3, CDK6, SMARCA5, DNAJB1, MAP1A, RRP8, TXNL4A, PYHIN1, FAM107B, DNAJA2, OAZ1, TMF1, UBR1, LAMP3, GCC2, HMGB2, GALR2, CDKL2, RARRES2, TRAF3, NGDN, PTP4A3, CAMP, CDC37L1, SARDH, ASPM, ZNRF1, KIAA0232, LRRFIP2, RALGDS, HNRNPU, TIPRL, FXYD2, ELOA, VCP, CLSPN, ELF1, ICOS, TRA2B, SRF, P4HB, TCF19, LAPTM4A, CYP20A1, ETF1, SETDB2, MVD, NCAPH, PHACTR1, EVI2A, PTPN7, SIRPG, TMC8, MACIR, ACOT9, MRPS18A, YARS1, PMF1, RANBP2, BCL2A1, SIRAL2, NNMT, CXCR6, SYTL3, RNF115, UBC, DUSP2, HBP1, KDM7A, ZNF410, LRRC41, SIRT7, CRACR2B, TMUB2, CYTIP, CGAS, TRIM28, TMEM156, MAP2K4, OSM, CARD16, CSKMT, SERBP1, FAM217B, CDK16, EXD3, ZFP36, REL, DUS1L, MTDH, GXYLT1, PIK3R6, DNAJC18, PUS3, SRGN, RNF168, UPP1, LINS1, RGPD5, KLF3, KLRB1, ZBTB16, H3C10, CCL20, TSPYL2, MSL3, DGKE, GBF1, ALDOC, MIER1, HS3ST3B1, PRR5L, HMGB1, RASGEF1B, COMMD7, MMP9, ZNF525, E2F3, ATP6V0B, MFSD12, TAMALIN, GPR65, METRNL, CSNK1D, IP6K1, UCK1, ZBTB40, MS4A6A, CCR1, APOBEC3C, N4BP1, GAB2, MANEAL, FAM89B, MTSS1, CYCS, DNAJB11, ANKRD17, PBDC1, CCM2, FBXO8, PLPP5, PRMT2, LRRFIP1, TRMT10C, SKAP1, RNF122, TESC, MAVS, IL21R, TMEM273, SRRM2, ZNF672, TPD52L2, CCDC117, PGAP1, POLR2J3, SLC4A4, RFLNB, HBS1L, FSTL3, EIF4ENIF1, PANK2, PSMB2, SMC3, MTA2, TLK1, NASP, NANS, TUT4, TANK, CEBPB, U2AF1, PTGER2, PHF20L1, HNRNPC, NUDT14, RSRP1, FTH1, INO80, STAT3, FARS2, CITED4, SPN, TBC1D15, SFT2D1, PDE7A, BNIP2, LYRM7, MTHFD2, TRIM26, HSPD1, C11orf96, GZMM, INPP5D, RBM38, MED30, HLF, AKTIP, PRDM2, SORL1, H2AZ1, TNFRSF4, RYR1, TENT5A, PRR7, ID1, H2AC17, BRD7, SERPINH1, MFAP1, TGS1, CAPN15, RB1CC1, UBE2O, TRIM8, ARHGEF10, TKT, G3BP2, DNAJB6, MOSMO, CREBRF, RAB33A, CD24, NBPF9, DNAAF9, LRPAP1, KHDRBS1, CCT3, ENC1, PDCD10, FXR2, GPN2, TRAT1, LRRN3, ACAA1, TXLNA, B3GNT7, FLT1, ABHD3, RAB9A, CXCL10, GNAI2, ZC3H8, DOCK8, NFKB1, IL10, SAFB, GOLGA4, ATP1B3, RNF11, EPHA1, SNRPD3, PTTG1, CMTM8, HSP90AA1, CRCP, CNST, TAF1D, STK4, PPP2R2D, CNOT2, NKAP, EIF2S1, TET2, LRIG1, TMEM167A, AP2A1, SH2D3C, DENND4A, SEMA4A, GNG2, PON2, ALDOA, YBX1, EZR, SC5D, TRIM16, EIF2B5, MRM3, PRKACB, CHD3, DDX39B, ESYT1, NOP58, THADA, SCAF11, IFNG, USP36, SGO1, IGFBP4, AGPAT5, COPS2, HSPE1, ARF5, CEP57, TCIRG1, CEP192, KCNK1, STUB1, BICDL1, KLF4, STIP1, LAX1, NKRF, DDX24, CKB, ASMTL, NPAT, TNFRSF1B, ITGAE, PGM2L1, RPRD1A, CCDC174, PHC1, KLRC3, WDR45, TARS1, LSM2, ZC3H18, WARS2, RAB28, ZNF10, RPS6KB2, CPD, PAFAH1B3, EPG5, VARS2, CEMIP2, MORF4L2, ATP8A1, ZSWIM8, MIDEAS, ARPC1B, NR3C1, MACROH2A1, UBXN6, GIPC1, HES1, ORMDL3, SNRPB, TMEM102, ISY1, NR1H2, TMEM208, SERTAD2, IDI1, TTC14, REXO1, DTX1, ATP1B1, TSC22D1, NUBPL, RNF213, PTPN22, CLN8, ZNF184, NOP53, IGFLR1, SQOR, SCO2, ATF7IP, CHKB, EVA1B, GSPT1, USP8, USP37, BRAF, MRGBP, MCM4, ZEB1, PSMD14, AIM2, ZZEF1, SLC31A2, DPP7, MALT1, CNIH1, NCOR1, PPM1G, ELOVL1, SAT1, MAGEH1, RSL24D1, NOPCHAP1, RPS20, ST13, PDE4D, PSMC6, CCN2, KRAS, BTLA, SUV39H1, ACTR3, CEBPZ, GRAMD1C, SGSM2, ASB2, FCGBP, DNAJB4, TRIM24, UVSSA, GNL3, CNBP, VSIR, KIFC3, EIF5B, SLC2A3, MCF2L, MCTP2, SLC25A19, MREG, PAIP1, NFKBIE, JMJD6, KDM5D, EHBP1L1, IL2RB, PRAG1, MRPL49, SLC35E4, GTPBP1, CD83, IL11RA, MEGF6, PRP4K, FOXP3, FAM241A, ULK1, CENPF, GNA13, PSMD11, S1PR5, UBASH3B, PRDX6, RHEB, NUP58, H2AC19, NUP205, LASP1, STMN1, NOCT, COQ4, NSUN4, CASP3, KLF8, ETS1, PPP1R12A, GSDMD, RNF31, BCL2L11, CENPL, STK36, NBAS, ALG10B, RIOK3, MAN2C1, USP16, P2RY10, ARFGAP2, MAP3K8, RRP1, TIGIT, ACSF3, SHFL, TRMT11, LGMN, GBE1, POLR1F, NPW, SREK1IP1, ZNF675, IL7R, RICTOR, ESR2, MBP, RAMAC, B3GLCT, MMS19, LIPA, TXLNG, CPEB4, GZMK, SNRNP40, NRBF2, CD38, MAF1, IRF1, FXR1, ID2, FUOM, ARID1B, NAF1, STXBP3, SURF1, SDCBP, C3AR1, PCSK1N, CX3CR1, SPON2, DYNLL1, TMEM11, SNX6, LTB, H2BC5, DDIT3, ACBD3, CISH, CXCL9, TNIP1, HRAS, PDE4B, RNF25, MXD4, ACAP2, DIS3L, DOK2, SMURF2, NGLY1, DNAJA4, SLU7, PIAS3, CDC6, HIVEP1, GNA15, CCDC47, ARCN1, IRF4, TNFRSF18, CXXC5, EPRS1, CCL3, EOLA1, GINS4, EGLN2, JMY, CDC73, SMIM14, ZEB2, MCC, PRRG4, SURF2, RALGPS2, CKAP2, ID3, IL27RA, TERF1, TNIP2, EIF1AX, ZNF512, POLB, SLTM, CDC123, EIF5, IFNGR2, GOSR1, HSPA4, ENSA, ZFP57, B3GNT2, CD28, SERPINB8, COL3A1, TASL, STAT1, ADGRG5, IER2, NR4A1, HMGXB3, STK17A, FEZ1, TNPO2, TERF2IP, GBP5, LGALS3, BTG1, VAMP1, RBM25, AMZ2, HSPA9, UBL3, PRR12, ZC3H15, SNW1, KIF11, MRPL1, RELB, FBXO46, PCNA, SOX9, TRIM59, RRP12, ELOVL4, CUL2, SMG1, RPL31, CLK3, ZNF267, DUSP5, KLRC2, DNAJB2, AKR1C3, CAMK2D, ATP2B1, GALNT2, PCBP3, EML4, FYTTD1, CSNK1G2, KDM6A, ZNF268, SCRIB, PTPRE, COQ2, N4BP2L2, CNN2, ADTRP, RARA, SERPINA9, RPN2, CCL4, DNTTIP2, FOSL2, RAB2A, CAPG, EAPP, ATP9A, C1orf52, TOP2A, PDCL3, MON1B, POLR3E, UPF3B, RPL23, VTI1B, BFAR, SRP54, PRPF38B, WEE1, IER3, LIMA1, CDKN1B, AKAP13, HSD17B7, MRPL18, SUMO1, RAD18, HES4, SYNM, ZDHHC16, DDX6, FZR1, JUN, NLRP6, ERVK3-1, PTPRA, SERINC3, SELENOH, NCR3LG1, LTN1, KLF7, MYDGF, C11orf58, GPS2, EPC1, ANKRD11, CHLSN, YME1L1, JHY, LMO4, CHD7, KCTD17, SYF2, CBX4, PSMA6, TEX261, ENPP2, VPREB3, ARRDC2, TTF1, TGIF2, KIR3DL2, RASL11A, TTN, TRMT44, RBM7, TRIM13, PWWP2B, BARX2, SMNDC1, CDC5L, AHSA1, OTULIN, PPAN, CCR6, TASOR2, UPK3BL1, ZNF598, JAZF1, S1PR4, NUDT17, UBE2M, AFG1L, DEDD2, SQSTM1, PLSCR1, DNLZ, TENT5C, HSPA6, PSMD3, CS, CDC42EP3, PTPN18, AUTS2, NFKBID, TXNIP, CTCF, PWWP3A, SAR1B, WIPI2, GK, IFI35, MADD, CDKN2A, DGAT1, CD274, GOLT1B, GREM2, FOXO3, HELLS, ACTR3C, LRP12, UBN1, TOX2, ZNF831, DCPS, NOC2L, BAG2, PIGS, CNIH4, PER1, MIIP, CCDC88A, REC8, ZNF281, SRPK2, MIS12, AEN, NUSAP1, SLC7A5, TP53BP2, DUSP16, CD3E, COPB1, FKBP4, ZNF804A, SNRK, CLU, OASL, PTPN9, NUP98, CXCL13, SLC11A2, SNX18, CENPC, FGF22, SUSD4, LRRC40, TUBA4A, MTHFR, HNRNPLL, TRAF2, DUSP6, GPR160, SEC62, PTGES3, STMN3, SLC2A5, EHD4, FAM177A1, RNMT, PLIN2, TNF, CEP19, TMEM140, EIF2AK3, TNIK, RASA4, CDK11A, CCNB1IP1, FBXO34, PPIL4, TRIM61, NFKBIZ, FOS, GANC, UBP1, HAUS4, SLC15A4, BATF, CCDC82, USP1, FOXB1, LDLRAP1, HPGD, TYMS, OSBPL8, HECTD3, SMAP2, SATB1, CAST, SFR1, PAPSS1, GAS7, NOTCH2NLC, DPYSL2, UNK, BLOC1S6, CHD1, GRAMD2B, EIF3J, HLA-DOA, GPR18, SOCS1, HELB, CDK14, TSPOAP1, KDM6B, TPST2, ITM2C, C1orf21, SH3TC1, YTHDC1, CRNKL1, SLC25A25, IFITM1, GLS, THUMPD1, CTU1, NUB1, PTGER4, SDF2L1, GNL2, HPRT1, CYP51A1, ANKRD49, HDIP1, PSMA1, IRF9, TBC1D23, CYB5D1, DYNLT1, TRIM38, MYO7A, AMN1, YIPF5, CTNNBL1, ARID5A, CXCL8, ZDBF2, RORA, ZNF250, PARD6B, IQGAP2, COX19, NLRC3, RHEBL1, FBXO5, DSTN, UBR2, PSMD2, MCM7, TNFAIP8, CD8B, KAT6B, CENPU, FOSB, HLA-DRA, NR2C1, DHRS1, CSNK1G3, FAAH2, ZNG1A, LPIN2, TNFSF14, SLBP, RCOR1, AP3M2, BIRC3, RNF24, CCDC97, CD44, RAB22A, DEAF1, TNFRSF9, MIEF1, ZNF503, FRG1, NAB1, STARD10, FAM13A, TSSC4, CCT5, GORAB, TGIF1, NUCLEOLIN, ZNF575, TNFSF13B, PSTPIP2, DEK, PRMT9, FECH, ASCC3, P2RX5, DPP9, ATG2A, USP53, CCL22, C17orf67, SYTL2, VCAM1, IL12RB2, ZNF644, CD8A, COPE, USPL1, RANGAP1, ANKRD33B, ACSL1, CNOT6L, EEA1, ANXA1, CCDC134, NARF, FBXO32, USP19, RNF19B, ZNF235, DIRAS3, SEC23B, BZW1, DNAJC8, KANSL3, SNRNP35, ZNF148, SUB1, HOPX, PRMT5, FCRLB, LENG8, GPR137, HYPK, TCL1A, CDKN3, AHR, BORCS5, DDX39A, PTPRJ, IFIH1, GRK2, CXCL1, TAF10, GMNN, FBXW11, ZNF749, YES1, DAZAP2, PTGIR, NAA16, REXO4, PSMC4, GTPBP4, USP14, ZUP1, R3HCC1, TMEM259, GCLM, SH2D1A, GRAMD1B, ZNF280D, LUC7L3, SKIL, PIGX, DTL, ANKRD37, STAT4, ZNF773, H2BC15, BBX, EOLA2, AKAP8L, CORO1B, ERMP1, ZNF326, CASZ1, UBE2H, SOD2, ARHGEF2, TUT7, CD79A, ACBD5, OSBPL3, HSP90AB1, TIPARP, HIF1A, UBE2E3, DDX27, MRPL53, DAPK3, HNRNPH1, EIF1AY, STAP1, CHIC2, ZSWIM6, RCBTB2, WDR13, GBP2, CCDC137, TMEM70, SBDS, LXN, ANKRD36C, DUSP11, TNFRSF25, UQCRC2, RIMKLB, NCDN, FAM184A, ARMCX3, LETM2, TUBB, ZNF430, DDX46, ADI1, C11orf98, E2F8, PKMYT1, DEGS1, ICAM1, ITM2A, H1-10, ZBTB1, MIS18BP1, GOLGA8A, MXI1, NLGN4Y, FAM111B, G0S2, FAM50A, REX1BD, TDG, CARD11, GTSF1, GPR35, SYK, FBRSL1, IDO1, ZGPAT, MRPS18C, PPID, PLEKHO1, CRIM1, CXCL3, ST6GALNAC6, HEATR5A, CACYBP, TLR5, KPNA2, CTC1, JMJD1C, CDK2AP2, CDC20, ACY3, IL18RAP, RYBP, RIF1, OSER1, ANKRD12, DAPP1, RAN, CDC34, CDV3, LUZP1, ZBTB43, TAX1BP1, RAP1GAP2, ZBTB7B, MRPS5, PTPN13, BORCS8, ATL1, MAP4K2, PTPN2, PIM3, SRSF5, ABHD10, YBX3, MANF, PHF14, PPM1N, MRPL10, BUB3, ZC3H7A, RPS10, APOLD1, PRRC2A, METTL8, COPA, TTC39C, CPT1A, SUPV3L1, DRG2, GLUL, OSBP, CD81, CALR, USP35, DOP1A, LENG9, IL6ST, PIK3R1, MZT2B, CAAP1, PRPF31, NT5C3A, MZT2A, BRMS1, ATG3, ANGPT2, AKAP8, DBP, DNAJC9, DDIT4, RXRA, IGFBP2, DNAJC7, BORCS7, ERBIN, KCTD7, SPINT2, MMP1, JUP, TMEM165, JAML, USP15, SELENON, SLC5A3, BAK1, APOBEC3H, ESCO2, CHORDC1, IL18R1, POU2AF1, IRF5, LRIF1, PAXBP1, COLQ, RGS1, ZNF567, SLC16A3, BCL11A, STX11, HLA-DQA1, PSMA3, ADAT3, KIF1C, MEF2B, LAPTM5, SLC16A4, DUSP1, NUTF2, WSB1, CDT1, UBE2D3, CCT2, VCPKMT, RAB3GAP2, C1RL, IFT27, AGPAT4, VPS51, ZNG1F, CYTH4, COG8, NAA50, PSMD12, NSRP1, SEC24A, MKI67, ZDHHC14, TNFSF9, YIPF6, LYST, NINJ1, PTK2B, ATF3, GPBP1, EIF3L, MRPS6, NPDC1, TP73, ZNF451, RPP38, HAPLN3, CCNL1, TMEM217, TUBG2, CRIPT, MSI2, RNFT1, SESN3, FAM133B, BAZ1A, ESS2, FSAF1, ZC3H12D, HERC5, RHBDD2, DNAJC3, CLTB, SDAD1, GNLY, TNFRSF14, ABCA2, MYBBP1A, CD70, MOB2, ZNF394, CPT1B, VPS37B, TYMP, MAP2K2, SMCHD1, JCHAIN, UBE2K, DUSP8, DHX36, TPM4, JOSD1, NUBP1, SNX3, CEBPD, HMGXB4, MEX3D, RBM48, PPP4R2, ZNF200, MITD1, PELI1, UBALD2, CIRSR, NFYB, NINJ2, RAVER1, DNAJA1, SERINC5, PAFAH1B1, BCAS2, SAMSN1, RAB5IF, RGS13, NFKBIB, REV3L, CBFA2T3, TACO1, CD2BP2, MAP2K3, DYNC1LI1, SLAMF6, IRF8, RPS26, RAPGEF6, STX4, NEK3, INSM1, MDN1, LMBR1L, AGO2, RNASET2, GPR132, PPP1CB, ISG20L2, SPG7, EIF3A, CFL2, ORC6, KCTD20, PRG4, EPAS1, DDX49, PM20D1, KCNA3, HIVEP2, ARID5B, SMU1, TCP1, CCDC66, SAP30, BTG3, AP2A2, PNN, ABCF1, RALGAPA1, CAD, L1CAM, ZNF827, TRABD2A, HSPB1, CCT4, PVRIG, MBIP, TXNDC9, SCAND1, SPATS2L, TRAF4, CHST14, FHIT, MTF2, EIF4A3, SBNO2, NCAPD2, MFHAS1, SIPA1, MAGEF1, SPTY2D1, ALCAM, CTNNAL1, HEG1, ZFPM1, PNP, CD22, RNF149, MRPL47, SOD1, DNPH1, PDE3B, RBM27, HAVCR2, RMP64, BASP1, ATAD2, SHF, SYNJ2, ACOT8, TP63, CSF2, CCL19, MYCBP2, C8orf76, LAYN, AP2M1, CHST7, PIGT, PHLDA2, XRCC5, MTERF4, TBCE, NTAN1, SIK1, RESF1, MYO5B, S100A11, CLEC2B, YAF2, TIFA, THRA, MIER3, PIM2, VAPB, PNPLA8, SLMAP, ITGAV, PDCD7, PDE4A, CD19, PTPRC, RAD51AP1, SLA, NDUFV2, SUGT1, YPEL5, STX5, RITA1, ARIH1, CREM, CD2, CCT6A, PRKCE, MAN1A1, RCC1L, CASS4, CYLD, AREG, TOPORS, TUBB2A, CENPH, PIK3CD, PAIP2, SNX9, JUND, CWC25, H4C3, TNIP3, THRAP3, PPP1R2, CCR4, NOP14, OFD1, BLM, CD69, CCNH, CTSH, CFAP410, KMT2B, RHOH, GADD45G, HEXIM1, CRBN, ERAP2, BPGM, TCF4, PRDM1, IFIT2, NSMCE3, AKIRIN1, ASAP1, HSPA1A, CASP10, ELL2, FRMD4B, NARS1, SARAF, PSMD13, DCXR, POR, GLA, LEPROTL1, C17orf107, ZBTB10, MRFAP1, NFKB2, ARL16, LSG1, ASL, YWHAH, MAF, GK5, HNRNPAB, METTL17, NMB, ZNF836, TMEM50A, MAP4K4, GNG8, EGR1, PBRM1, BAG3, SCD5, AHDC1, STIM2, B2M, H3-3B, LIMS1, FTSJ3, SLC27A2, GBP4, RAPGEF5, GRK6, YY2, ACTG1, ABHD17A, GTF2F1, VPS4B, TBC1D9, TMEM250, PDXK, IFITM3, JAK1, HERPUD1, SELENOW, UNC119B, YWHAB, PIK3IP1, ZFX, TUBA1C, IDH2, CBX5, MDFIC, HYOU1, RAB5B, KIAA0319L, KDM5A, NABP1, BACH1, ERH, LRATD2, ORAI1, GOLIM4, AK6, CHAC1, TSPAN13, ZNF766, ZFP36L2, SPATA2L, MASTL, SPCS3, LITAF, ZNF706, TUBA1A, EIF3D, PPIG, RFC1, WDR74, TXNDC11, PLEKHB2, ADCY3, SLAMF1, METRN, FBXL5

Column: mmc2.xlsx-TableS8-Supplementary_Table_8_The_differentially_expressed_genes_among_myeloid_cells_sub-types
Genes (486): CCL2, RPS4Y1, CCDC186, NEK8, CORO1A, RPS15A, AREG, PTGS1, FXYD5, CD1A, H4C3, CCL13, MAPKAPK2, S100A8, RPS21, PPIF, PRG2, TUBB6, SLC39A8, KPNA2, IL7R, CXCR3, S100B, IRF4, APOC2, MS4A4A, ENSA, SLC7A5, ZFP36, A2M, NOP58, CCL4L2, CD68, CCND1, YPEL5, STMN1, KIF2A, RPL37, RPL36, LEO1, GNG5, GSTP1, GPR183, BTG1, TRAF1, CTSB, C1QA, HLA-DRB5, C1QC, MS4A2, MT1M, SNX3, RPL29, RPS6, RPS3A, SMYD3, TNFAIP6, TAGLN2, LGALS3, SAMSN1, CST7, CFLAR, DDIT4, RELB, SCT, GSN, RPS28, EZR, ACHE, HLA-DQA2, EEF1A1, EEF1B2, C1orf54, TMSB4X, TNFRSF9, MARCKSL1, GCSAML, CEBPB, PLP2, PMEPA1, ERICH1, POLB, LAMP5, MT1E, HLA-DOB, NUCB2, ZC3HAV1, CD1E, CD2AP, SLC18A2, RAC2, PHACTR1, CLIC1, ACTB, CMA1, PAXX, RPL32, RHOF, SLC40A1, RHEX, RAB27B, RPL35, CCDC50, BCL11A, CTSL, TSPAN13, GZMB, FAM53C, RPL18A, BASP1, JCHAIN, GBP1, CTSG, RPSA, IRF7, MT1F, LRRC26, FUCA1, RHBDD2, TCF4, TPSD1, HSPA1B, CD1C, HPGD, CKLF, SELL, TCL1A, FAU, NSMCE1, CREG1, AHR, LDLRAD4, LGALS2, LMNA, RPS16, CHCHD6, NR4A3, CXCL9, CSTB, S100A9, GNA15, CD74, RGS13, LGMN, PALM2AKAP2, IDO1, SEC61G, C12orf57, APOBEC3A, RAB9A, SLC25A37, XBP1, APOE, NKG7, MT1H, CSF2RA, PLAC8, FTL, CCL17, RPL27A, ADRB2, LIF, MYADM, DUSP5, RPS12, PLTP, LIME1, GPR157, CAPG, RPL36AL, TSPYL2, GRSF1, HCAR3, RHOH, ACTG1, CCL19, TUBA1A, CCL8, ANKRD22, OSM, ID1, H1-2, G3BP2, SPCS1, CD1B, NAP1L1, PTGDS, IRF2BP2, CFD, CRIP1, NAMPT, NR4A1, TREM2, CTSZ, DSTN, MXD1, ZNF331, HSPA6, IL1B, RPL23A, BST2, ITM2A, CSF1, TPSAB1, SUB1, ETV3, CXCL8, TRAF4, CTSD, RPS11, KLRG1, POGLUT1, TRIP10, NR4A2, APP, CCL20, GRAP2, RPL8, TREM1, SNX10, VAMP5, RAB7B, CREM, OLR1, SEC61B, RPS29, DDX24, ISG15, KDM2B, TBC1D4, BHLHE40, DERL3, CLEC9A, HPGDS, PHLDA1, RPL17, OFD1, RPS27, HSPA1A, CYRIA, NAAA, RPLP0, SPIB, ACP5, G0S2, BACC1, CYB5R3, SLC45A3, IL33R, ADAMDEC1, VCAN, UGCG, BATF3, FOXP1, H2AZ1, TSC22D1, CD9, FCN1, TNFAIP8, CCL22, SPP1, CYP27A1, CD86, HINT1, RPLP1, FOLR2, CHI3L1, RAB8B, SERPINF1, COMMD6, RGS1, MAP1A, MMP1, COTL1, RPS4X, PRMT9, CLEC10A, RPS3, SRSF7, RUBCN, CTSW, GNL3, SELENOP, CXCL11, HLA-DQB1, SEMA7A, CD83, EGLN3, THBD, CD82, CD59, HLA-DPB1, SELENOK, KIT, ITM2C, KRT5, DNAJB1, PTGS2, ANKRD28, LMO4, TNFAIP3, S100A12, FPR1, RAB11FIP1, RGS2, CLU, ARL4C, IRF8, RPL14, LIPA, CHIT1, FDX1, DDX18, RPS26, RALA, FYTTD1, NSMCE3, SERPINB1, PMAIP1, TIMP1, PLD4, RPL3, NFKBID, HSPH1, AKR1B1, NIBAN3, TPM2, IL1RN, LILRA4, PLA2G2D, DAPP1, IDS, KDM6B, BIRC3, CYTIP, SINHCAF, IL32, RPS8, HLA-DQB2, FSCN1, NOPCHAP1, RPS25, PRDX6, LAPTM4A, MARCO, PPA1, TENT5A, GBP5, MT2A, IFI27, C2, GABARAPL2, C12orf75, SEL1L3, RANBP2, CD300E, RPL10A, RPLP2, LSP1, ZBTB18, GPR65, ANXA1, RPS23, CHAF1A, SHD, HSP90B1, RPL11, ALOX5AP, GADD45A, SLC15A4, TNFSF9, SELENOS, CXCL10, HLA-DQA1, EBI3, CLEC4C, CADM1, RFTN1, RPS10, CPVL, NET1, MT1G, RNASE1, VWA5A, CSF3R, PARK7, PPP1R14B, NUPR1, ACSL4, GSTM3, REL, RETN, RPL10, SOX4, LTC4S, RPL21, HERPUD1, RPL4, TAP1, GBP4, WDFY4, RPS5, PLAUR, RPL30, RPL35A, PIM2, KMT2E, CCR7, MNDA, MMP9, LTB, MYBL2, CCL3L1, PLD3, DAB2, NCCRP1, PTPN1, SLC32A1, RARRES1, SYNGR2, ID2, DNASE1L3, CCL18, CD40, SSR4, HLA-DPA1, RPL5, FFAR2, B4GALT1, CPA3, SPARC, RPL37A, CCL4, ADCYAP1, NR3C1, H3-3B, CYB561A3, ZFAT, RPL13A, TNFSF10, GPNMB, IL3RA, RGS10, CST3, GATA2, LAMP3, CTSK, RBM39, MT1X, PTCRA, AQP9, FCER1A, LAD1, MZB1, APOC1, FNBP1, IFITM2, MAOB, HDC, BTG2, SPAG9, RPL34, ODC1, IFITM3, CD69, TPSB2, LAT, C1QB, CALHM6, SMPD3, CLIC3, STK4, RPS18, CPNE3, TACSTD2, RHOBTB3, NUB1, CXCR4, S100A4, PPIB, RPS27A, HIGD1A, DUSP4, TXN, RPL24, IFIT2

Column: mmc2.xlsx-Table_S9-Unnamed_1
Genes (1499): MALSU1, ZNF609, SOD3, H2BC5, CXCL9, GGA1, SOCS2, ALDH7A1, DDX6, LTA, FNDC3A, COG1, HYDIN, CSTA, NINJ2, MATCAP1, P2RY10, ZMYND8, NDUFV2, CYB5D1, TTYH3, GABARAPL2, MAN2B2, GNA11, GSDME, POU2AF1, ZNF736, FNIP2, SPC24, CBX6, AKR1B1, TRMT44, CDYL, SMCHD1, TCEAL3, PGLS, SELENOK, CFLAR, DRC9, ZC3H14, DCHS1, IMMP1L, PRPS2, BAG3, C12orf60, NAA50, UBE2C, ADAMDEC1, SNX10, RAB11FIP1, INPP5F, STX4, MEF2C, ARMCX3, H2BC26, NAT1, SLC25A34, FGD4, FAM241A, FAM3B, ATP2B1, TNPO2, CD70, TRAF1, GSTO1, EI24, RAB11A, ZFP36L1, PPWD1, IRAK2, CASP9, ZNRF1, ZFP69, FASTKD2, ADTRP, DARS2, LTB, EGFL8, HLA-B, GET1, BUB1, ARHGAP25, PGM1, ZNF277, NATD1, RGS1, TPP1, CCL3L1, C1QB, IFITM1, TSPAN15, WDR5B, KNTC1, LRRC8B, BRI3, TUBB3, NR4A3, SPIDR, CHST15, ADM, ATAT1, HS3ST1, MTMR9, SAV1, YARS1, ANKRD12, COMT, ZNF480, NUB1, CALD1, NDUFC1, FPR1, RGL1, FCRL5, PTPMT1, UACA, C2orf76, TIMM23B, HERC6, DNMT3A, FAM174C, MRPL18, IL2RA, ACTB, ERGIC3, AK4, GOLGA4, FOXRED2, TLR10, SMPD3, PITRM1, GPAT3, DNASE2, ITM2C, TAF1, CDC42EP3, H2AC11, NSMCE3, EZH1, H2AC6, PBK, ANKRD37, DDX23, PRPF39, UBE2B, CD40, ABCC10, MPV17, GOLGA1, HCAR2, SERPINA9, GABBR1, XAF1, NCS1, H3C4, UPK3BL1, RSAD1, PIGT, AUTS2, C3AR1, VASP, PTGDS, TRPT1, MAP2K3, ECE1, NQO2, CHD1, NR4A2, ZDHHC19, RPAIN, GABARAPL1, NAB1, MT-ND3, AREG, SLC39A7, TMSB4X, EEIG2, CCDC50, IL1R1, CD69, GOLGB1, GIMAP5, SH3PXD2B, WDR76, MMP24OS, KMO, EDN1, SMOX, ZBTB14, MAN1A1, TEF, SMPDL3A, INPP4A, TMEM177, HRK, OLFML2B, RAB5B, ALG6, DHX57, NIPSNAP1, NCF1, FABP5, EDC4, DEDD, IFRD1, HES4, ANKRD11, SPAG9, H1-5, ARHGAP42, ANG, RNF213, H1-2, HEXIM1, FKBP4, N4BP1, XRCC6, JUP, DUSP4, SH2B1, ATL2, ARID3A, TSC22D1, CHPF, RNF135, PAG1, HAS1, SAE1, UGGT1, VMO1, ZDBF2, TGFB1, RUNX1, ABCG1, TFDP2, NABP1, GINS2, RAMP1, TAB3, SLC25A35, IRF8, CDCA7L, CTNND1, RRAGA, TMEM53, QSER1, SLC25A29, CD1D, RRM2B, CKB, MBD1, VNN2, RELL1, MT-ND2, OTULIN, PPP1CB, HDGFL3, ARID1B, NUTF2, ELOVL5, EGR1, GTPBP2, GMPR, SLC19A2, MPEG1, BIN2, ALOX5AP, ZNF438, EHD4, CHML, NAP1L1, ERN1, ATXN7L3B, CCL18, H2BC21, PCLAF, LYL1, CYP2U1, CAST, ENHO, DUT, JARID2, IL24, ERAP2, TYK2, HEATR3, NFAT5, RB1CC1, LILRA1, EIF4E3, GAS6, LPL, H2AC8, CX3CR1, MACF1, YTHDF1, MDK, ICAM5, CMKLR1, H3C10, GPR160, FARSB, H1-0, FMNL3, IDO1, BTK, NINJ1, IL23A, C11orf96, CCR7, FAM107B, PLK1, MANBAL, EIF3B, UBASH3B, EZR, SUMO3, PTAFR, ZFP36, TYMP, CAMK1G, ANKRD36C, LTC4S, FXYD6, TAF4B, ZBTB46, TMEM107, G0S2, GUK1, MTHFD2, COPB1, MT-ND4, RGS16, RABGEF1, WIPI1, BCAS2, ITPR1, RNF185, CHCHD10, TNFRSF8, KYAT3, H3C12, DNAJC5B, ABCC5, APOC2, SS18L1, C1orf54, LPCAT3, SESTD1, HOXB2, AMPD3, ARHGAP1, PAPSS2, GNA15, POLB, KDM5D, FILIP1L, MAN1C1, NOL4L, LIMS1, HNMT, KBTBD2, SLC22A5, IP6K1, CBY1, SMAGP, IL32, MXD4, DYNC1H1, MMP7, H2BC11, A2M, HEXB, COL9A2, SNRNP200, FLVCR2, PELI1, GRK4, ELL2, DGKA, GTPBP6, ARSB, PECAM1, PALM2AKAP2, SOD2, GBGT1, LRRC59, ZNF83, GDI1, ACAD11, EXD3, IL2RG, NBN, TTL, GLB1, TNFRSF4, PRKAR2B, PCOLCE2, HSP90AB1, TMEM18, ISG20L2, AHSA1, MED13, INPP5D, AMACR, CIRBP, DAZAP2, LSS, UBD, MFAP5, GALNT3, TGIF1, SLC35E4, ABL2, NFKB1, BTG2, WWC3, MS4A4A, ZC3H12C, EMID1, TBXAS1, CCL4L2, TLR1, SRSF3, DDR1, HMOX1, MSTO1, TMEM158, ASB2, DOK3, SGTA, RPS4Y1, ZNF22, NFKBIA, ELP1, BCL11A, SLFN11, FBXO30, TTI1, ALDOC, GPATCH1, NPIPB11, TK1, EHBP1L1, ATG2A, PAICS, CD81, LEMD2, GNL3, RNPEPL1, CCRL2, OCIAD2, POP1, SERINC5, SHMT2, CD276, DBR1, PRR3, TLR5, MS4A14, HRAS, REEP4, M1AP, CPVL, STIP1, RBMS2, CDC37L1, SYK, CREB3, CCL4, DTX1, EGR3, SLC15A4, HBP1, PTX3, ATP1A1, RDH11, CCNB2, SMG1, SIRAL2, ATP8B4, GXYLT1, TUBB1, POLI, PWP1, ID2, JOSD1, KIF2A, WASF1, FYTTD1, BLK, VCAN, SLC25A33, PTGER4, PPIF, ZZEF1, FAXDC2, PRR13, PLAU, SLC3A2, PLTP, TMEM128, SLC2A5, ZFPM1, MAFG, CXCL2, NOB1, DKC1, SMPD4, TFCP2, ARL5B, PIM3, TDG, RBAK, PRDM8, PITPNC1, SLC35A3, BCAS4, ACOD1, SFRP2, RNASE1, IL10, NRG1, PTPN7, DUSP6, AAR2, PPP1R3B, TOP2A, ITSN1, MAPK8, MZB1, HECTD2, NAXD, VCP, DENND4A, BRD4, TOR1A, HNRNPUL1, SAAL1, FN3K, SH2B2, TRPS1, F11R, HNRNPLL, IER5, TNFSF14, SESN1, TMEM42, HOMER1, MT-ND5, ZBTB21, MMP2, OCEL1, BUB1B, PHYH, NEK1, FCF1, RAB8B, LRRC47, DNAJA4, SLC7A1, ANKS1A, ARRB2, MT-ND4L, KCNMB3, FAM13A, JUNB, SLC29A1, PIGM, RBM19, CSF3, GPR157, CDKN2A, CXCL3, EFNB1, STING1, FGD2, CKS2, FZD7, TBC1D14, ENO2, TIMM8B, DNAJA1, HSD11B1, H1-10, CD300LF, STX11, KPNA2, ODF2, SPN, CITED2, IER2, IPMK, ZBTB10, BNIP3, LENG8, METTL17, KIF17, SUN1, KIF1C, XIAP, GPRC5A, FKBP2, MS4A1, ECT2, BPHL, ATP6V1F, GNG2, NENF, ARHGEF40, EPB41L2, PDZRN3, EIF1AY, ZBTB1, ICAM4, TSPAN31, LYRM4, MAP4K4, SLC25A24, TXNRD1, TMEM176A, NET1, C2orf68, DOLPP1, H2BC12, ZNF789, SERPINA1, CREBRF, MEF2B, HLA-DQA1, UBALD2, SLC9A6, ARL4D, SF3B4, LAMP1, SAMD8, DIS3, ATP6AP2, KIFC3, TNFAIP2, FKBP15, SIK3, SIGLEC9, ATP1B1, DUSP1, DBNDD2, ALDH3B1, WDR75, CNPPD1, BCL2L12, LPCAT1, HCK, ATP6V0E2, VASH1, ATP13A3, HILPDA, TSC22D2, ZHX2, SRRM2, GBP5, TRIM8, GPCPD1, RILPL2, CD5, PDE4C, HLX, TET2, HCAR3, LRG1, FGL2, PLCB4, CCDC9, MBD3, RANBP2, TAF10, EOLA1, KLHL12, EIF3L, PTGER2, PIK3CG, ELOVL6, VPS39, SFR1, HSPH1, MACROH2A2, SLC52A2, SLC7A11, LRRC24, ADRA2B, RPS20, CLNS1A, ACAT1, ZNF25, BBS5, CD4, TMEM163, DENND1B, PPP1R18, SNX1, MFSD12, CCT5, RCSD1, STRN4, TMT1A, ZNF799, JAK1, DPH7, IGSF8, SLC19A1, CH25H, JMJD1C, FADS1, CTDSP2, KLHL6, UBC, TUBA4A, PLAAT4, CIDEB, SLC23A2, LITAF, CACYBP, ZNF710, SPRED1, CD101, PTPRN2, SHE, ADPRH, MTA2, PALLD, AIM2, GFOD1, AKR1C1, ZBTB43, NIBAN1, MAP2K2, CTSB, DYNC1I2, AKAP12, CFD, MT1E, SLC60A2, TANK, PAGR1, IGF2R, NOTCH2NLA, EIF2AK3, RGPD5, EIF2S1, SYNGR2, JUND, H4C5, CTLA4, CSNK1A1, STARD5, RAD50, FGR, ABCC1, PIK3R2, LAIR1, UBN2, DIPK2A, LENG9, KDM6B, SNRPE, USP36, TSLIG3C, RALGDS, TMEM238, RNF141, GPR161, DVL3, RNASE6, RAPGEF1, TERF1, CCDC88A, DAB2, ACSL1, SMC6, DDIT4, HP1BP3, RBM47, CACNA2D4, CNKSR2, ADAM19, USF3, RALA, EMP1, TP53INP2, CACNA1A, ASGR2, NTAQ1, SLC38A9, VPS52, FBXO11, TWNK, OTUD1, ERBIN, ATP1B3, EPSTI1, SYAP1, SLC46A1, PGAP2, CFAP410, STX16, MAP1LC3A, GPR183, UBE2S, AEBP2, ENPP2, LYZ, PHLPP2, POU4F1, FAM20A, CEP41, CNKSR3, ZNF721, CRISPLD2, SEL1L3, PHLDA2, TAGAP, B3GALNT2, DNAJC14, RASSF4, NDRG3, TFPI2, GRAMD1B, NRARP, BASP1, RPAP2, CCND1, TTYH2, CCL20, SYVN1, FLT1, FBXO42, HFE, DDX60, EFL1, SLC35C1, HSPD1, CLCN3, SAP25, MT-ATP6, CENPF, MMP12, SPSB1, RHEB, SIGLEC12, SIRPB1, PLA2G4C, CCNH, WDR41, NAV2, ERAL1, HSP90AA1, PCOLCE, NCR3LG1, HSPA6, ZMPSTE24, PDE4DIP, RHBDD2, WDR19, UBE2M, ZEB2, DENND1C, STAT4, GNAL, AVPI1, RRAD, PIM2, SPINT2, RND1, GIMAP8, MCEMP1, NFKBID, NECTIN4, ZC3HAV1, CIITA, RRP12, GCLM, DUSP8, CXCL8, GZMK, NR3C1, UPF2, BOD1L1, OXSR1, WIPI2, CCDC117, CACNA2D3, U2AF2, CCDC85B, SESN3, HLA-DOB, NAGA, TAF9, MIMS2, GLT8D1, BAZ1A, CYCS, WASHC5, AARSD1, REV3L, DDX21, HCLS1, DDX3Y, LRRFIP1, NFIC, ANKRD33B, EIF3D, PDPK1, TMEM255B, LIF, HOXA5, CIMAP1C, P2RY13, TXNIP, RAB3GAP1, LY6G5C, PTGES3, FOLR3, KARS1, BAMBI, DGAT1, ATF3, CLCN5, AFF4, HOPX, CTU1, FGFR1, NFATC1, EID3, DHX36, AGO3, ME1, CDV3, MIS18BP1, RCOR1, UBQLN2, SLC35A2, TRAPPC3L, FSCN1, SLC2A3, DUSP5, ETFBKMT, NPIPB4, MFSD8, PLEKHA5, MALT1, JUN, ANKZF1, CD93, TOP3A, SULF2, ARID1A, HIVEP2, MRPL23, HMGB3, LGALSL, TUBA1A, ANXA5, ARFGAP3, GADD45A, OPN3, EFHD2, NEURL3, DNASE1, ZFYVE16, RNPC3, VPS72, ZNF354A, CD74, NFIL3, RTL10, ID1, GLS, NUP58, CHMP3, SELPLG, RBM38, METRN, PLEKHA6, MBD6, BTBD7, CLN5, RPL23, MIMS1, TARS3, TYMS, PYCR2, CD14, KCNMB4, INO80C, NAT10, PABPC1L, STK32C, MAP4K1, CPD, CAMK1, ARID5B, LCLAT1, PLEKHO1, ZDHHC4, SIGLEC7, CLIC2, PDXK, SORL1, PFKFB4, ETAA1, THBD, ADAM8, CTSZ, NOTCH2NLC, PLA1A, NCALD, NEU1, SERTAD1, RHCG, DNAJC2, SPIB, ZFAND2A, CMSS1, PIP5K1A, PTMS, BRAF, BTG1, C1orf122, LILRB2, DDX19B, DHRS3, ITGAX, HRH2, MREG, SPART, RARRES2, FAM177A1, NSD2, ZNF316, BAHD1, DSCC1, AMD1, NXF1, GPBP1, DNAJB5, MAD1L1, SLC8A2, NTPCR, RGS13, JAKMIP2, ZNF503, USP37, MYH9, BPNT1, ZFC3H1, TARS1, NREP, SHF, ALG13, HES1, ESYT2, BCL2L11, C1orf198, GPR65, NUMB, SP1, RPGR, LILRB1, ASNSD1, RGS2, NOPCHAP1, SPOUT1, FCMR, WHR1, SDC3, C21orf58, TMEM217, IPPK, ABHD5, GUSB, SLC2A4RG, ALDOA, SIAH2, EWSR1, FOXO3, PNOC, MND1, ZMYM2, OSR2, SRSF5, FLT3, ZNF23, MELTF, CHORDC1, CALHM6, LMNA, PSME3, INSIG1, ALG8, RBM8A, CXCL1, ORC2, SDR39U1, KHDRBS1, DNAJB1, AMZ1, SEC61A2, TNIP2, BORCS5, TLE1, CEPT1, ADNP2, CD83, FOS, PACC1, CXCL10, LTO1, TUBA1C, PCNX4, AKAP13, EIF4E, DNAJB6, KLHL21, PEBP1, TAB1, MAK16, CDK2, GPR82, TCP1, MFSD2A, TJAP1, LDHA, NCSTN, POMGNT2, JAML, APMAP, CD207, ZFP91, SLC25A28, SFPQ, CCL3, SLC2A8, EIF5, EMP2, CMTM3, RBBP8, GALNT4, EOLA2, TXN, KHNYN, CCDC93, RPL7, MT-ND6, MRFAP1, LRRC25, NAIP, FSTL3, PYGO2, SQSTM1, TAF1C, FAM222A, TKT, PRPF3, PBX4, ARHGAP12, ECD, RIF1, BCL2, C1QA, MAPK6, NSUN2, TP53BP2, TRAPPC10, EPAS1, SGMS2, NOP58, TACC3, ASCC1, NAF1, SLC18B1, HIVEP1, METRNL, VPS37B, GADD45B, TXNDC15, NSL1, NAA25, ZNF891, SATB1, CAPRIN2, NUP85, ABHD17A, RPL31, SHISA8, SAFB, GPR155, FBXW7, MAP3K7CL, NDUFA7, LRFN4, ATF6B, FAM78A, PWWP3A, SLC16A1, ACTG2, MCM4, INAFM2, MAGED1, RPS2, TFPI, CLOCK, SPINDOC, ETV3, LGALS2, FRMD4A, HS3ST3B1, CST3, PLXNA3, PLSCR3, CRK, SLCO2B1, PTCH2, JCHAIN, CREM, PNRC1, LAT2, TGFA, SULT1A1, FAM89B, ARF5, METTL21A, ICOSLG, PSMC6, PLEKHB2, TOPORS, CSF1R, CYFIP1, PLK2, AMN, ARHGAP9, NPIPB5, DNAJB2, ARC, FBP1, CYP27C1, CEBPZOS, RAPGEF2, RAI1, CNBD2, APEX2, RHOT2, C1QC, RAB21, PDCD7, EPS15, DNAH17, KATNB1, CALCRL, ODC1, ZNF141, PLEK, TTC19, MAP3K2, LONRF1, THEMIS2, WTAP, ZSWIM6, TMEM143, MTERF1, POLG2, MCRIP2, CDC20, LPXN, C12orf76, ZNF331, PDIA4, SCIN, CAMTA1, MACC1, MRPS27, SRC, PDE6D, TMEM214, SRSF7, DEDD2, STRADB, TGFBR1, NFS1, TP53, NRM, SLC5A3, ZBTB18, ZNF263, FOSB, CCR1, SLC40A1, MYO10, PHACTR2, TPD52L2, DCAF8, HSPA4, PRNP, AGPAT4, RASGRP1, PIAS3, PDE4B, ELF3, SELENBP1, STK4, SPDYA, GPATCH11, PEX11B, LCP1, IDI1, PBRM1, NRIP1, SORD, UQCC5, RUSC2, SIDT1, CD209, NUAK2, YBX3, REL, SRPRA, UBL3, QSOX1, MASTL, NFE2L2, OSGIN1, RNF149, TES, USP6NL, CXCL11, CDKN1C, PTCD2, BCL2L14, KCNK1, SPEN, UNC93B1, MLF2, ZNF48, DGUOK, NBPF9, AGO2, WDR82, NARS2, PXK, EVA1B, L1CAM, VSIG4, RNPS1, DOCK4, PPP1R36, HSPE1, USP9Y, NDUFAF3, F3, TMEM176B, IARS1, HECA, RTN3, MSMO1, ARHGAP22, RNASE2, SNAPC1, DDB1, WARS1, LCP2, ERP27, ADAM28, CREG1, ELAC2, LILRA6, MBP, MOB4, RANGAP1, IER3, AGO4, EIF3J, TRAFD1, RBM4B, CYRIA, TNFAIP3, BTN2A2, H2AX, TNF, PBXIP1, GTPBP1, MGST1, AFG3L2, SH3BP5, GPD1L, PFAS, PRKCH, ELMO2, CLSTN3, ZNF267, SRF, CD52, SHROOM1, ILF2, PIK3CD, LONRF3, MERTK, JMY, NEIL1, DNTTIP2, PDK4, DOT1L, SLC25A19, SNTA1, LMNB1, IKZF1, BIRC5, PNO1, RUVBL1, CDKN3, MKNK1, CD274, PRKAG2, CD109, HLA-DQB2, INSYN2A, ZNF787, HNRNPU, RALGAPA1, PKIG, CBX7, AEN, TAMALIN, FBXO21, KCNJ5, VPREB3, G3BP2, AKIRIN2, FNDC3B, HLA-DRA, AMY2B, HMGN4, GFRA2, INPP5B, YRDC, DAPP1, GNA13, CD36, HDAC9, EBF1, TENT4B, NDN, ELOVL7, KIF1B, CEBPB, BIRC3, NKRF, TOP1, EGR4, DNAJC7, ADCY3, RPS10, MT-ND1, GGTLC2, FAM217B, C2, OXCT2, LY6K, GLA, PBX3, ZNF839, ACAA1, CENATAC, TCL1A, THAP2, STAB1, BACH1, UAP1, HPS1, EEF2KMT, PASK, ZNF326, OSBPL6, EPHX1, C17orf67, SERPINH1, ENDOG, ASCL2, NDUFB1, MT-ATP8, IGFBP2, GCH1, MED13L, DDX43, CHIT1, DBF4, CSNK1D, SIRAL1, RASD1, SYNJ2, SAMHD1, RHOB

Column: mmc2.xlsx-Table_S10-Unnamed_2
Genes (16): HLA-DQA2, HLA-DOA, HLA-DQA1, HLA-DRA, HLA-DQB2, HLA-DPB1, HLA-DMA, HLA-DMB, CD74, HLA-DRB3, HLA-DRB1, HLA-DOB, HLA-DPA1, HLA-DRB4, HLA-DQB1, HLA-DRB5

Column: mmc2.xlsx-Table_S10-Unnamed_4
Genes (28): PRDM1, NR4A1, NR4A2, SNAP47, MYO7A, LAYN, HAVCR2, NR4A3, MYO1E, FOXP1, TBX21, PARK7, TOX, VHL, WARS1, BTLA, ENTPD1, CTLA4, EOMES, CXCL13, CD38, LAG3, TIGIT, PDCD1, BATF, PHLDA1, CREM, CD244

Column: mmc2.xlsx-Table_S10-Unnamed_5
Genes (8): GZMB, GZMK, GZMM, GZMA, CD8A, GZMH, CD8B, PRF1
